Paper: PMC12182886
Gene lists read by software from the paper's tables and supplementary files (Rummagene). Names were converted to human gene symbols, whatever the organism studied; row order is not kept.

Column: SMTD-9-2400902-s001.docx-2-Gene_symbol
Genes (157): A2M, ACTA1, ACTB, ACTN1, ACTN2, ADIPOQ, AFM, AGT, AHSG, ALB, ALDOA, ALDOB, AMBP, ANXA1, ANXA2, APCS, APOA1, APOA4, APOB, APOE, APOH, APOM, AZGP1, B2M, BCHE, BLVRB, C1QA, C1QB, C1QC, C2, C3, C4B, C4BPA, C5, C8A, C8B, C8G, C9, CA2, CD5L, CFB, CFH, CFI, CFP, CKM, CLU, CP, CPB2, CPN1, CPN2, CRP, CSF1R, CTSB, CYCS, DSP, EEF1A1, EFEMP1, EGFR, ENO1, ENO3, F10, F12, F13B, F2, F5, FBLN1, FERMT3, FETUB, FGG, FLNA, FN1, GAPDH, GC, GP5, GPLD1, GPX3, GSN, H2BC3, HGFAC, HP, HPX, HRG, HSP90AA1, HSP90AB1, HSPA1A, HSPA5, HSPA8, IGFALS, ITIH1, ITIH2, ITIH3, ITIH4, JUP, KLKB1, KNG1, LCAT, LCP1, LDHA, LIFR, LMNA, LTF, MPO, MSN, MYH1, MYH3, MYH7, MYH8, MYH9, MYL11, ORM1, ORM2, P4HB, PF4, PFKP, PGAM1, PGK1, PGLYRP2, PIGR, PKP1, PLA2G7, PLG, PON1, PPIA, PPL, PYGM, PZP, QSOX1, RBP4, S100A14, SAA4, SCN2A, SELENOP, SERPINA10, SERPINA6, SERPINA7, SERPINC1, SERPIND1, SERPINF1, SERPINF2, SERPING1, SFN, TCN2, TF, TFRC, TGFBI, THBS1, TLN1, TPI1, TPM3, TTN, TTR, TUBA4A, TUBB4B, VDAC2, VIM, VTN, YWHAZ
